Paper: PMC11233987 (part 2 of 2)
Source: Rummagene, which extracts columns of genes from supplementary tables. Genes are given as human symbols even where the study used another organism, and not in the table's order.

Column: NIHMS2005243-supplement-4.xlsx-Suppl_Table_S1_e-Unnamed_11
Genes (1435): AACS, AAGAB, AASS, ABCB6, ABCD2, ABCF1, ABCF3, ABI3, ABL2, ABR, ACAA1, ACACA, ACACB, ACAD8, ACADM, ACAP1, ACAP2, ACAT1, ACBD3, ACE, ACLY, ACOT1, ACOT7, ACSL1, ACSL4, ACSS2, ACTB, ACTN1, ACTN4, ACY1, ACY3, ADAR, ADD1, ADPGK, ADPRH, ADPRS, AFG1L, AGAP2, AGFG1, AGK, AGO1, AGO2, AGR2, AGRN, AHCY, AHSG, AIDA, AIFM1, AIMP1, AIMP2, AKAP9, AKT1, AKT2, ALCAM, ALDH18A1, ALDH2, ALDH5A1, ALDOC, ALG11, ALG2, ALG5, AMBP, AMD1, AMPD2, AMPD3, ANAPC5, ANK3, ANO1, ANXA1, ANXA11, ANXA2, ANXA3, ANXA4, ANXA5, ANXA6, ANXA7, AP1G2, AP1M1, AP2A2, AP3B1, AP3D1, AP3M1, AP3S1, APEX1, API5, APLF, APMAP, APOA1, APOA2, APOA4, APOB, APOC1, APOC3, APOE, APOH, APOM, AQR, ARAF, ARAP1, ARCN1, ARF4, ARF6, ARFGEF1, ARFGEF2, ARHGAP45, ARL2, ARL3, ARL6IP5, ARMC8, ARPC2, ARPC3, ARPC4, ARPC5, ARPIN, ARRB1, ARSA, ARSB, AS3MT, ASAH1, ASAP1, ASCC2, ASCC3, ASF1A, ASH2L, ASNS, ASPA, ASPG, ASPH, ASPN, ATG7, ATOX1, ATP5F1E, ATP5ME, ATP5MG, ATP5PD, ATP5PO, ATP6V0A1, ATP7B, ATXN10, AUP1, AZGP1, B3GALT4, BAG6, BANF1, BANK1, BAX, BCAT2, BDH1, BID, BIN1, BIN2, BIRC2, BLMH, BLVRB, BMP2K, BNIP1, BPNT1, BPNT2, BRCA2, BRK1, BSDC1, BTK, BUB3, BUD31, C12orf57, C1QB, C1QC, C2, C4BPA, CALR, CALU, CAP1, CAPG, CARF, CASP1, CASP3, CASP6, CASP8, CBL, CBLB, CBR1, CBR4, CBX1, CBX3, CBX5, CCAR1, CCAR2, CCDC6, CCM2, CCND1, CCS, CCT6A, CD180, CD2, CD22, CD247, CD34, CD37, CD3G, CD4, CD48, CD5, CD5L, CD6, CD68, CD79B, CD82, CD8B, CDC26, CDC37, CDC40, CDC42, CDC42BPB, CDHR1, CDK5, CDV3, CELA1, CELF2, CEP43, CEPT1, CERT1, CFB, CHD1L, CHDH, CHIA, CHID1, CHKB, CHMP5, CHPT1, CHUK, CIAO1, CIAO2B, CISD1, CISD2, CKAP4, CLCN3, CLCN5, CLCN7, CLIC1, CLIC4, CLINT1, CLIP1, CLIP2, CLPP, CLU, CLYBL, CMBL, CMC1, CMTR1, CNBP, CNDP2, CNN2, CNN3, CNPY2, CNPY3, COA7, COASY, COG1, COG3, COG4, COG5, COG6, COG7, COG8, COMT, COPA, COPB2, COPG1, COPZ2, COQ6, CORO7, COTL1, COX5A, COX5B, COX6C, CPN2, CPSF3, CPSF6, CPT1A, CPT1C, CR1L, CRBN, CREG1, CRIP1, CRIP2, CRK, CRKL, CRLF3, CRP, CRYAB, CRYL1, CSAD, CSDE1, CSF1R, CSK, CSN3, CSNK2B, CSPG4, CSRP2, CSTF1, CSTF2, CSTF3, CTBP2, CTDP1, CTH, CTSA, CTSE, CUL4B, CUL5, CUTC, CWC15, CWF19L1, CYB5A, CYB5B, CYGB, CYLD, CYRIA, CYRIB, DAD1, DAG1, DBNL, DCAF7, DCAKD, DCK, DCN, DCPH1, DCPS, DCTN2, DCUN1D1, DCXR, DDAH1, DDI2, DDOST, DDX1, DDX17, DDX21, DDX3X, DDX42, DDX5, DECR1, DEGS1, DERA, DERL3, DFFA, DFFB, DGUOK, DHCR7, DHDH, DHFR, DHRS1, DHRS4, DHRS7, DHX15, DHX29, DHX30, DHX36, DHX9, DIP2B, DIS3, DLD, DLG1, DNM2, DNPEP, DOCK1, DOCK2, DOCK8, DOHH, DOK3, DPEP1, DPH5, DPH7, DPM1, DPP4, DPP8, DPP9, DPYD, DSC3, DSG2, DTD1, DTD2, DUS3L, EBP, ECH1, ECPAS, EED, EEF1A1, EEF1B2, EEF1D, EEF1G, EEF2, EEFSEC, EFEMP1, EFHD2, EFL1, EGFR, EHD1, EHD2, EHD3, EHD4, EI24, EIF2A, EIF2D, EIF3A, EIF3B, EIF3C, EIF3D, EIF3E, EIF3F, EIF3G, EIF3H, EIF3I, ELAVL1, ELMO1, ELMO2, ELOB, ELOC, ELP4, EMB, EMC1, EMC10, EMC2, EMC4, EMC7, EMC8, EMD, ENAH, ENPP2, ENPP4, ENY2, EPG5, EPHB6, EPPK1, EPS15, EPS8, ERH, ERO1A, ERP44, ERVMER34-1, ESYT1, ESYT2, ETFA, ETFB, ETHE1, ETNK1, ETV6, EVA1C, EVL, EXOC1, F11R, F13B, FABP1, FABP4, FABP5, FABP7, FAF2, FAHD1, FAIM, FAM3C, FAM3D, FARP1, FARP2, FAS, FBLN1, FBLN5, FBN1, FBXL8, FBXO4, FCAMR, FCHO1, FCSK, FDPS, FEN1, FER, FERMT3, FETUB, FEZ2, FGD2, FGD3, FGR, FHIT, FHL1, FHOD1, FKBP2, FLNA, FLNB, FLNC, FLOT1, FMNL1, FMNL2, FMO1, FMO2, FMO5, FN1, FN3K, FNBP1, FNTA, FOCAD, FOLR2, FOXP1, FRG1, FRK, FRY, FSCN1, FUBP1, FUS, FUT7, FXR1, FYB1, G6PD, GABPA, GALC, GALE, GALK2, GALM, GALNS, GALT, GAMT, GANAB, GBP2, GBP4, GCAT, GCC1, GCDH, GCN1, GDE1, GDPD1, GET3, GFM1, GFPT1, GGCT, GGH, GGPS1, GGT1, GIT1, GLIPR2, GLRX5, GLTP, GMDS, GMFB, GMFG, GMIP, GMPPA, GMPPB, GMPR, GMPR2, GNA11, GNAI2, GNAQ, GNB1, GNE, GNL1, GNMT, GNPNAT1, GNS, GOSR2, GPC6, GPD1L, GPD2, GPHN, GPX4, GRAP, GRAP2, GRB2, GRB7, GRHPR, GRWD1, GSDMD, GSK3A, GSTA3, GSTM1, GSTP1, GSX1, GTF2B, GTPBP4, H1-0, HABP2, HACD3, HADHA, HADHB, HAT1, HAX1, HBS1L, HCCS, HCFC1, HCK, HCLS1, HDHD3, HEPH, HERC2, HERC4, HERC6, HEXA, HEXB, HGFAC, HGH1, HIBCH, HID1, HINT3, HIP1, HIP1R, HK3, HKDC1, HM13, HMGB1, HMGB2, HNMT, HNRNPC, HNRNPD, HNRNPF, HNRNPK, HNRNPL, HNRNPM, HOOK1, HPF1, HPRT1, HPSE, HRG, HSD17B10, HSDL1, HSPA9, HSPB1, HTRA2, HUWE1, HYKK, HYOU1, IAH1, ICOSLG, IDH3A, IDI1, IDS, IFIH1, IGF2R, IKBKB, IKZF1, IL16, IL18, IL2RG, ILF2, ILF3, ILKAP, IMPA1, INF2, INMT, INPP5D, INPPL1, IPO4, IPO9, IRAK4, IRF5, IRF6, IRF8, IRGM, ISOC1, ISYNA1, ITCH, ITIH1, ITIH2, ITIH3, ITIH4, ITPR1, ITPR2, ITPR3, ITSN2, IVD, JAK1, JCHAIN, KCNN4, KHSRP, KIF5B, KIFAP3, KLC3, KLK1, KLKB1, KNG1, KPNB1, KSR1, KYAT3, KYNU, LACC1, LAGE3, LARP1, LARP4, LASP1, LBH, LBR, LCAT, LCK, LCP2, LDHA, LGMN, LIFR, LIMA1, LIMD2, LMAN1, LMAN2, LMF1, LMF2, LMNA, LMOD1, LPIN1, LPP, LPXN, LRBA, LRCH1, LRCH4, LRP1, LRRK1, LRRN4, LSM12, LSM2, LSM4, LSM5, LSM6, LSM7, LSM8, LSP1, LSS, LTBP4, LTN1, LUM, LUZP1, LY6E, LY75, LYAR, LYVE1, LZIC, MAGT1, MALT1, MANBA, MANF, MAP1S, MAP4, MAPK1, MASP2, MAT2B, MATR3, MAX, MCAT, MCCC1, MCCC2, MCM2, MCM3, MCM4, MCM5, MCM6, MCM7, MCMBP, MECR, MEF2C, MFAP5, MFGE8, MGAT1, MGAT2, MGST1, MIA2, MICOS13, MLEC, MLKL, MMGT1, MMP2, MOGS, MON2, MPC2, MPEG1, MPI, MRC1, MRC2, MRPL58, MRS2, MRTFB, MSH2, MSH6, MSI2, MSRA, MT-ATP8, MT-CO2, MTA2, MTAP, MTCH2, MTDH, MTF2, MTHFS, MTMR6, MTPN, MTREX, MTX1, MVP, MYCBP, MYDGF, MYG1, MYH11, MYH14, MYH9, MYL6, MYO1B, MYO1C, MYO1F, MYO1G, MYO6, MYOF, MYOM1, MZB1, NAAA, NAGA, NAGK, NAMPT, NAPSA, NASP, NCALD, NCBP2, NCEH1, NCF2, NCF4, NCK2, NCKAP1, NDE1, NDRG1, NDRG2, NEDD4, NEK7, NEK9, NEMF, NFIC, NFIX, NFKB1, NFKB2, NFKBIB, NFKBIE, NFU1, NFYC, NGLY1, NID2, NISCH, NIT2, NLRC3, NME1, NME2, NMT1, NOL10, NOMO1, NOP2, NOP56, NOS1, NOVA1, NPC2, NPL, NPM1, NPM3, NQO1, NQO2, NRBP1, NRDC, NSUN2, NT5C, NUB1, NUBP1, NUBP2, NUCB2, NUDC, NUDT16L1, NUDT21, NUDT5, NUDT9, NUFIP2, NUMA1, NUP58, NUTF2, OASL, OAT, OBP2A, ODR4, OGA, OGT, OLA1, OPA1, OPLAH, ORM1, OSBP, OSGEP, OSTC, OSTF1, OVCA2, OXR1, OXSR1, P2RX4, P4HB, PA2G4, PABPC1, PACS1, PADI2, PAF1, PAFAH1B1, PAIP1, PAK1, PAK4, PALD1, PALLD, PALMD, PANK3, PAOX, PARN, PARP1, PARP3, PARVA, PARVG, PAX5, PAXX, PCBP1, PCCA, PCCB, PCNA, PDCD5, PDCD6, PDCL3, PDE12, PDE1B, PDE2A, PDE3A, PDE6D, PDIA3, PDIA5, PDIA6, PDK2, PEA15, PEBP1, PEF1, PELO, PEPD, PFDN5, PGM1, PGM2, PGM3, PGP, PGS1, PHB1, PHB2, PHF5A, PHGDH, PHPT1, PIGB, PIGK, PIGR, PIGS, PIMREG, PIP, PLCB3, PLCG1, PLCG2, PLCL2, PLD3, PLD4, PLEC, PLEK, PLIN1, PLIN2, PLIN3, PLIN4, PLRG1, PLTP, PML, PMM2, PMPCB, PNKP, PNPO, POLR2A, POLR2B, POLR2C, POLR2I, POMC, PON1, PON3, PPIB, PPID, PPIH, PPIL4, PPM1F, PPM1G, PPP1CA, PPP1R13B, PPP1R3A, PPP4C, PPP4R1, PPP4R2, PPP5C, PPP6R1, PPP6R3, PPT1, PPT2, PPWD1, PRDX5, PREB, PRELP, PREP, PREX1, PRG2, PRG4, PRMT1, PROC, PROCR, PROS1, PRPF19, PRPS1, PRPS2, PRRC1, PSMD1, PSMD2, PSMD6, PSMD7, PSMD8, PSME1, PSME2, PSME3, PSME4, PSMG1, PSMG2, PSMG3, PSMG4, PSPC1, PTBP1, PTBP3, PTCD1, PTER, PTGFRN, PTGR1, PTH2, PTK2, PTK2B, PTK7, PTMA, PTPA, PTPN2, PTPRC, PTPRE, PTPRK, PTPRM, PURA, PURB, PUS10, PUS3, PUS7, PYCR2, PYGL, PYHIN1, PYM1, PZP, QKI, QSOX1, RAB15, RAB1A, RAB21, RAB32, RAB3A, RAB3D, RAB43, RAB4A, RAB4B, RAB5C, RAB7A, RAB8B, RAB9A, RABL6, RAC2, RAC3, RACK1, RAE1, RALY, RAMAC, RAN, RAP1B, RASA3, RBBP4, RBBP6, RBBP7, RBM10, RBM12, RBM14, RBM26, RBM3, RBM38, RBM39, RBM46, RBM47, RBM4B, RBM7, RBM8A, RBPJ, RCC1, RCC2, RCN1, RCN3, RDH11, RDH14, REEP5, REL, RELB, REPS2, RER1, RFT1, RFTN1, RGS10, RGS11, RGS14, RHOG, RHOT1, RIDA, RIN3, RIPK2, RIPK3, RMC1, RPIA, RPL14, RPN1, RPN2, RRAS, RRBP1, RRM1, RSU1, RTCA, RTCB, RTF1, RTN3, RUFY1, RWDD4, SAA4, SACM1L, SAE1, SALL2, SAR1B, SARDH, SART3, SASH3, SATB1, SCFD1, SCFD2, SCLY, SCN2A, SCP2, SCPEP1, SCRIB, SCRN2, SCYL1, SDHA, SDHB, SEC13, SEC62, SEC63, SELENOP, SELL, SERPINF1, SERPINF2, SET, SETD2, SF3A1, SF3A2, SF3A3, SF3B1, SF3B3, SF3B4, SF3B5, SFXN1, SFXN3, SGK3, SGPL1, SH2B1, SHPK, SIDT2, SIK3, SIL1, SIPA1, SKAP1, SKAP2, SLC25A10, SLC25A19, SLC25A6, SLC44A1, SLFN5, SMAD4, SMAP2, SMARCB1, SMC1A, SMC2, SMG7, SMPDL3A, SMR3A, SMU1, SND1, SNRPA, SNRPD1, SNRPD2, SNTB1, SNTB2, SNX1, SNX12, SNX18, SNX2, SNX27, SNX3, SNX9, SOAT1, SORBS3, SOS2, SP100, SPAG1, SPART, SPAST, SPCS1, SPCS2, SPCS3, SPG21, SPP2, SQOR, SRP14, SRP54, SRP68, SRPRA, SRPRB, SRR, SRSF1, SRSF2, SRSF5, SRSF6, SRSF7, SRSF9, SSBP1, SSH1, SSH3, SSRP1, SSU72, ST14, STAB1, STAB2, STAT1, STAT4, STAT6, STIM1, STING1, STIP1, STK10, STK24, STK39, STK4, STMN1, STN1, STRN, STRN3, STT3A, STT3B, STX17, STX18, STX5, STX6, SULT1A1, SUMO2, SUOX, SUPT6H, SURF2, SURF4, SUSD2, SYAP1, SYK, SYMPK, SYNC, SYNJ1, SYPL1, SYVN1, TACC2, TAOK3, TAP1, TAP2, TAPBP, TBCB, TBCD, TBCE, TBCEL, TBCK, TBL2, TCAF2, TDRD3, TDRD5, TECR, TES, TFRC, TGM2, THOC2, THOC6, THOP1, THRB, TIFA, TIGAR, TIMM10, TIMM8B, TIPRL, TJP2, TKFC, TKT, TLE3, TLE4, TLN1, TMA7, TMCO1, TMED5, TMED9, TMOD3, TMX1, TMX2, TOM1, TOMM34, TOP2B, TPBGL, TPD52, TPD52L2, TPK1, TPM1, TPM3, TPM4, TPP2, TPPP3, TPR, TPRKB, TRA2A, TRA2B, TRABD, TRAF5, TRAPPC14, TREX1, TRIM28, TRIP4, TRNT1, TSLIG1, TSN, TSNAX, TSSC4, TTC17, TTC38, TTC7B, TUT4, TUT7, TWF1, TWF2, TYRP1, U2AF2, UACA, UAP1, UBA1, UBA5, UBA6, UBAP2, UBE2H, UBE2I, UBE3A, UBR3, UBR7, UBXN1, UBXN7, UCHL1, UCK1, UEVLD, UFC1, UFL1, UFM1, UFSP2, ULK1, UMPS, UPF2, UQCR10, UQCR11, UQCRB, UQCRC1, UQCRC2, UQCRH, UQCRQ, USB1, USH1G, USO1, VAMP8, VAPA, VAPB, VASP, VAT1, VAV1, VAV3, VBP1, VCAM1, VCL, VDAC1, VDAC2, VDAC3, VHL, VMAC, VPS29, VPS35, VPS51, VPS53, VRK1, VRK3, VSIR, VSX2, VWA8, WAS, WASL, WBP2, WDFY4, WDR1, WDR12, WDR13, WDR26, WDR37, WDR5, WDR73, WDR77, WDR82, WDR91, WIPF1, WIPF3, WNK1, XDH, XPO1, XRCC5, XRCC6, XRN2, XYLB, YAP1, YIF1A, YIPF2, YIPF3, ZAP70, ZBP1, ZC3H4, ZER1, ZFPL1, ZMPSTE24, ZPR1, ZW10, ZYX, ZZEF1

Column: NIHMS2005243-supplement-5.xlsx-Suppl_Table_S2_l-Table_S2_l_GO_Annotations_of_mesenteric_Ctr_mouse_lymph_proteome
Genes (78): A1BG, ACTG1, AFM, AGT, ALB, ALDOA, AMBP, APOA1, APOA4, APOB, APOE, APOH, B2M, BTD, C1R, C6, C8B, C9, CA3, CDC14A, CDH1, CELA1, CELA2A, CFH, CFI, CFP, CKM, COMP, CPN1, CPN2, CSF1R, DCTN4, DNASE1, EGFR, FAM3D, FETUB, FGB, FGG, FTL, GAPDH, GC, GPX3, GSTP1, HEPH, HP, HPX, HSPA8, IGFALS, IL1RAP, ITIH3, ITIH4, JCHAIN, KLKB1, LCP1, LIFR, LUM, MGAM, MTTP, NUCB1, P4HB, PFN1, PI16, PIGR, PKM, PLG, PROZ, PVALB, RBP4, SCGB1A1, SERPINA1, SERPINA3, SERPIND1, SOD1, TGFBI, THBS4, TPI1, TTR, YWHAZ

Column: NIHMS2005243-supplement-5.xlsx-Suppl_Table_S2_m-Table_S2_m_IPA_predicted_pathways_for_the_Ctr_mouse_lymph_proteome
Genes (33): A1BG, AGT, ALB, ALDOA, AMBP, APOA1, APOA4, APOB, APOE, APOH, C1R, C9, FETUB, FGB, FGG, FTL, GAPDH, GC, HP, HPX, IL1RAP, ITIH3, ITIH4, KLKB1, MTTP, PKM, PLG, RBP4, SERPINA1, SERPINA3, SERPIND1, TPI1, TTR

Column: NIHMS2005243-supplement-5.xlsx-Suppl_Table_S2_n-Table_S2_n_GO_Annotation_of_mesenteric_DSS_mouse_lymph_proteome
Genes (133): ACTG1, ADIPOQ, AFM, AHCY, AHSG, AK1, AKR1A1, AKR1B1, ALB, AMBP, AMY2B, APCS, APOA1, APOA2, APOA4, APOB, APOE, APOH, APOM, ARHGDIA, AZGP1, B2M, BASP1, C1S, C3, C5, C6, C7, C8B, C9, CA2, CA3, CD5L, CDH1, CELA1, CELA2A, CFH, CFI, CFP, CLU, CPB2, CPN2, CSF1R, CSRP1, CTRB2, CTSB, DBI, DKK3, DNASE1, ECM1, EEF1A1, EEF2, EFEMP1, ENO1, F2, FABP3, FABP4, FETUB, FGA, FGB, FGG, FHL1, FN1, FTL, GAPDH, GC, GPLD1, GPX3, GSN, H2BC18, HINT1, HLA-A, HPX, INMT, ITIH1, ITIH2, ITIH3, JCHAIN, KLK3, KLKB1, KNG1, LCAT, LGALS1, LGALS3BP, LRG1, LTF, LYVE1, MASP2, MB, MDH1, MYL6, MYLK, NME2, PARK7, PCP4, PFN1, PGK1, PGLYRP2, PNP, PON1, PPIA, PPIB, PRDX1, PROC, PROCR, PVALB, QSOX1, REG1A, REG3A, SAA1, SAA2-SAA4, SCGB1A1, SELENOP, SERPINA1, SERPINA10, SERPINA3, SERPINA6, SERPINB1, SERPINC1, SERPINF2, SERPING1, SOD1, SOD3, TF, TGFBI, TPI1, TPT1, TTR, TXN, VIM, WDR1, YWHAE, YWHAZ

Column: NIHMS2005243-supplement-8.xlsx-Suppl_Table_S5_c-Table_S5_c_GO_Annotation_of_the_HUMAN_mesenteric_Lymph_proteome
Genes (526): A1BG, A2M, ABCD2, ACAN, ACO2, ACTG1, ACTN1, ACTN2, ACTN4, ACYP2, ADH1B, ADIPOQ, AEBP1, AFM, AGT, AHCY, AHNAK, AHSG, AK1, AKAP12, AKAP13, AKR1A1, AKR1B1, AKR1C3, AKR1C4, ALB, ALDH1A1, ALDH2, ALDH9A1, ALDOA, ALDOC, AMBP, AMY2A, AMY2B, ANP32A, ANP32B, ANXA1, ANXA2, ANXA3, ANXA4, ANXA5, ANXA6, AOC3, APCS, APEX1, APOA1, APOA2, APOA4, APOC1, APOD, APOE, APOH, ARHGDIA, ARHGDIB, ARPC1B, ATP5F1B, AZGP1, AZU1, B2M, BASP1, BCAM, BGN, BLVRB, BPGM, C1QB, C1QC, C1R, C1S, C3, C4BPA, C5, C7, C8A, C9, CA1, CA2, CALD1, CALML3, CALML5, CALR, CALU, CAMP, CANX, CAP1, CAPNS1, CASP14, CAST, CAT, CAVIN1, CAVIN2, CAVIN3, CBR1, CD163, CD59, CD5L, CDV3, CES1, CFB, CFH, CFHR1, CFI, CFL1, CFL2, CFP, CKB, CLEC3B, CLIC1, CLIC4, CLIP1, CLU, CMYA5, CNDP2, CNN1, COL14A1, COL18A1, COL1A1, COL1A2, COL28A1, COL3A1, COL4A2, COL5A2, COL6A3, CORO1A, CORO1B, CORO1C, COTL1, CP, CPA4, CPNE3, CRISP3, CRK, CRYAB, CRYZ, CS, CSRP1, CSTA, CSTB, CTSB, CTSD, CTSZ, CYB5A, CYCS, DBI, DCD, DCN, DDAH2, DDB1, DES, DLST, DNAH2, DPYSL2, DPYSL3, DSC1, DSG1, DSP, DSTN, ECH1, EEF1A1, EFEMP1, EFEMP2, EHD2, EIF2S2, EIF4A1, EIF4A2, EIF4B, ELANE, EML2, ENO1, EPB41, EPB41L2, ERAP1, ERP44, ESD, EWSR1, EZR, F13A1, F2, F9, FABP1, FABP3, FABP4, FABP5, FABP6, FAH, FBLN1, FBLN2, FBLN5, FBN1, FGA, FGB, FGG, FHL1, FHL2, FKBP1A, FKBP2, FLG, FLNA, FLNB, FLNC, FN1, FSCN1, FTH1, FTL, GAPDH, GC, GCN1, GDI1, GDI2, GGCT, GLO1, GLOD4, GLUD1, GPD1, GPI, GPX3, GRB2, GSN, GSTM3, GSTO1, GSTP1, H1-2, H1-3, H1-4, H2AC1, H2AC12, H2AC14, H2AC20, H2AC25, H2AC6, H2AC7, H2AJ, H2AX, H2AZ1, H2AZ2, H2BC1, H2BC11, H2BC12, H2BC12L, H2BC13, H2BC14, H2BC15, H2BC17, H2BC18, H2BC21, H2BC26, H2BC3, H2BC5, H2BC9, H3-5, HADH, HDGF, HEBP2, HEXB, HINT1, HMGB1, HMGB2, HMGN1, HMGN2, HNRNPA1, HNRNPA2B1, HNRNPA3, HNRNPD, HNRNPU, HP, HPX, HRG, HRNR, HSP90AA1, HSP90AB1, HSP90B1, HSPA5, HSPA8, HSPA9, HSPB1, HSPB6, HSPD1, HSPE1, HSPG2, IDH1, ITGA1, ITGB1, ITIH1, ITIH2, ITIH3, ITIH4, JUP, KANK2, KCTD12, KIF20B, KLKB1, KNG1, KTN1, LAMA4, LAMB1, LAMC1, LAP3, LASP1, LCN2, LCP1, LDHA, LDHB, LGALS1, LGALS3, LMNA, LMNB1, LMOD1, LPA, LPP, LRG1, LRRFIP1, LTA4H, LTBP1, LTBP4, LTF, LUM, LYZ, MAP1B, MAP4, MAPRE1, MARCKS, MCAM, MDH1, MDH2, ME1, MECP2, MFAP4, MIF, MPO, MSN, MT1E, MT1G, MT1M, MT1X, MT2A, MTDH, MTPN, MUCL1, MUSTN1, MVP, MYH11, MYH9, MYL12A, MYL12B, MYL4, MYL6, MYL9, MYLK, NACA, NEDD8, NEXN, NGFR, NID1, NID2, NIPSNAP3A, NME2, NOLC1, NPM1, NUCKS1, NUCLEOLIN, NUTF2, OGN, ORM1, ORM2, P4HB, PA2G4, PALM, PARK7, PCOLCE, PDAP1, PDIA3, PDIA4, PDLIM1, PDLIM5, PDLIM7, PEA15, PEBP1, PF4, PF4V1, PFN1, PGAM1, PGD, PGK1, PGM1, PGM5, PHPT1, PKM, PLEC, PLG, PLIN1, PLIN4, PLXDC2, PPIA, PPIB, PRDX1, PRDX2, PRDX3, PRDX6, PRELP, PRKCSH, PRSS1, PRSS3, PSAP, PSMA1, PSMA3, PSMA4, PSMA5, PTGDS, PTMA, PTMS, PYGB, RACK1, RAD23B, RBMX, RBMXL1, RBMXL2, RBP4, RCN1, RCSD1, RDX, RNASE1, RNASE4, RNH1, RPS27A, RPSA, RRAS, RRBP1, RSU1, RTN4, S100A11, S100A13, S100A4, S100A6, S100A7, S100A8, S100A9, SBSN, SCRN1, SELENBP1, SERBP1, SERPINA1, SERPINA3, SERPINA6, SERPINA7, SERPINB1, SERPINB6, SERPINC1, SERPINF1, SERPING1, SET, SFN, SH3BGRL, SH3BGRL3, SLC4A1, SLPI, SMTN, SNCG, SOD1, SOD2, SOD3, SORBS1, SPARCL1, SPON1, SPTAN1, SPTBN1, SRSF1, SRSF2, SRSF8, SSB, SSBP1, ST13, SUMO2, SYNPO2, TAGLN, TAGLN2, TALDO1, TCEAL3, TF, TGM2, THBS1, TKT, TLN1, TMA7, TNC, TNS1, TNXB, TPI1, TPM1, TPM2, TPM3, TPM4, TPPP3, TTR, TUBA1A, TUBA1B, TUBA1C, TUBB, TUBB2A, TUBB2B, TXN, TXNDC17, TXNDC5, TXNRD1, UBA1, UBA52, UBB, UBC, UCHL1, VCAN, VCL, VCP, VIM, VPS29, VTN, VWF, WARS1, WDR1, YBX1, YBX3, YWHAB, YWHAE, YWHAG, YWHAH, YWHAQ, YWHAZ, ZNF512B, ZYX

Column: NIHMS2005243-supplement-8.xlsx-Suppl_Table_S5_f-Unnamed_3
Genes (265): A2ML1, ABCD2, ACTN2, ACYP2, ADD1, ADIRF, AGAP2, AIF1, AMY1A, AMY1B, AMY1C, ANO8, ANXA3, ANXA4, ANXA6, AOC3, APEX1, APEX2, ASAP3, BASP1, BCAM, BNIPL, CALD1, CALR, CALU, CAP1, CAPG, CAPZB, CBR3, CD36, CD59, CDV3, CLIC4, CLIP1, CMYA5, CNDP2, CNN1, CNPY2, CNTD1, COTL1, CPNE3, CRIP2, CRK, CROCC, CSRP1, CYB5A, CYCS, DDAH2, DDB1, DISP2, DLG5, DLX1, DMBT1, DTL, DTX1, ECH1, ECM2, EEF1B2, EEF1G, EFEMP2, EHD2, EIF3B, EIF3H, EIF3J, EMC9, ENPP4, EPB41, ERAP1, ERP44, ESYT1, ETFB, EWSR1, FANCA, FBLN2, FBLN5, FBN1, FDPS, FHL2, FKBP2, FKBP3, FSCN1, FUS, GCN1, GGCT, GMFB, GMFG, GNA12, GNA13, GNAI1, GNAI2, GNAI3, GNAL, GNAO1, GNAS, GNAT1, GNAT2, GNAT3, GRB2, GREM1, GYS2, H2AJ, H2AX, H2AZ1, H2AZ2, H2BC12L, HDGF, HEBP2, HEXB, HINT1, HMGB1, HMGB2, HMGN1, HMGN2, HMGN4, HNRNPD, HNRNPU, HSPA9, HSPB6, HYI, IRAG1, KANK2, KCP, KIF5B, KLK4, KLK5, KTN1, LAMP1, LASP1, LBR, LMNA, LMNB1, LMOD1, LPP, LRP8, LSM3, LTBP1, LTBP2, LTBP4, LY6D, MAP1B, MAP4, MCM3, MECP2, MFAP4, MRS2, MT-CYB, MT1E, MT1G, MT1M, MT1X, MTDH, MTPN, MUCL1, MVP, MYDGF, MYH11, MYL1, MYL4, MYL6, MYL9, MYLK, NACA, NDRG1, NEDD8, NENF, NEXN, NID2, NOC3L, NOLC1, NPM1, NRIP1, NUCKS1, NUTF2, NWD1, P4HB, PA2G4, PALM, PAWR, PCNP, PDIA3, PDIA4, PEA15, PGM5, PGS1, PHPT1, PLEC, PLIN1, PLIN4, PLPP6, POMC, PPIE, PPIL1, PPP1R12A, PRB2, PRB4, PRDX4, PRDX5, PRELP, PREX1, PSD3, PTMA, PTMS, PYGB, PYHIN1, RAP1A, RAP1B, RBM3, RBM5, RBMX, RBP2, RCN1, RPSA2, RRAS, RRAS2, RRBP1, RSU1, RTN4, SBSN, SCIN, SCRN1, SET, SGPP1, SH2B1, SH2B3, SLPI, SMTN, SND1, SRSF1, SRSF2, SRSF8, SSBP1, STMN1, SUMO2, TAF15, TBCB, TGM2, TIAM2, TICRR, TLE3, TLR3, TMA7, TNNI3, TNS3, TPM1, TPM2, TPM4, TPPP3, TPR, TRAP1, TRDN, TUFM, TXNRD1, UBE2N, UBE3C, UBN1, UCHL1, UTS2, VASP, VCL, VPS29, WDR1, WDR19, WWC2, YKT6, ZYX

Column: NIHMS2005243-supplement-8.xlsx-Suppl_Table_S5_f-Unnamed_4
Genes (232): ACTN3, ACY1, ADGRG2, ADH1A, ADH4, ADH5, ADHFE1, AGRN, AHI1, ALDOB, ANKK1, AOC1, APOB, APOC2, APOC3, APOC4, APOF, APOL1, APOM, ARF1, ARPC3, ARPC4, ASPG, ATRN, BHMT, BLMH, BRSK1, BTD, C1RL, CAPS2, CCL14, CD14, CD44, CENPC, CFHR2, CHD2, CHL1, CIC, CLCC1, CNDP1, COMP, CPN2, CRP, CSF1R, CSPG4, CTRB2, CUZD1, DCXR, DLG2, DOK7, DSC3, DSG2, DSG4, ECI1, ECM1, EEA1, EEF2, ENPP2, ETS2, F13B, FAM3C, FANCI, FAS, FASTKD4, FAT3, FCGBP, FCN2, FCN3, FETUB, FGD4, FGL1, G2E3, GALM, GCN1, GGH, GP1BA, GP2, GPAA1, GPX1, GREM1, GRHPR, GRIK2, GSDMA, GSTA1, GSTA2, GSTM1, GSTM4, GSTM5, GSTT1, HABP2, HAGH, HBB, HBD, HBG1, HBG2, HCN3, HGFAC, HPD, HPRT1, HSPA8, IFNA1, IFT46, IGF1R, IGF2, IGFBP2, IGFBP3, IGFBP4, IGFBP5, ITLN1, ITPR3, JCAD, JCHAIN, KDM1B, KPLCE, KPRP, KRABD3, KRT35, KRT36, KRT7, KRT82, KRT83, KRT85, LAMA2, LAMB2, LBP, LIFR, LRP1, LYVE1, MAP1S, MASP1, MASP2, MBL2, MEGF8, MMP2, MMP9, MMRN1, MMRN2, MRC1, MSLN, MTAP, MTMR3, MUC16, MUC4, MYG1, MYH2, MYOC, NCAM1, NCKAP1, NEO1, NIT2, NLRP7, NOC4L, NPC2, NRP1, OAF, OTUB1, PABPC1, PALM2AKAP2, PCSK9, PDZD2, PEBP4, PEPC, PEPD, PEX1, PI16, PIK3R2, PIMREG, PIP, PKP1, PLCB3, PLTP, POLR2A, PON1, POSTN, PPIC, PPM1L, PROC, PROCR, PROS1, PRSS2, PTGR1, PTPA, PTX3, PVR, PYGL, PZP, QDPR, QSOX1, RAB1A, REG1A, REG1B, REG3A, RGL1, RHOA, RIDA, RPIA, SAA1, SAA2, SAA4, SCN2A, SCN7A, SELENOP, SEMG1, SERPINA10, SERPINF2, SHBG, SLC24A5, SMG6, SMO, STK40, SVEP1, SYNE1, TFRC, TGM3, THBS4, TIMP1, TIMP2, TRIM9, TSC2, TUBGCP4, UBA6, UBR5, UNC79, VASN, VCAM1, VNN1, VSIG4, VSIG8, WIPI2, ZG16B, ZGPAT, ZMYM2

Column: NIHMS2005243-supplement-8.xlsx-Suppl_Table_S5_f-Unnamed_5; NIHMS2005243-supplement-8.xlsx-Suppl_Table_S5_f-Unnamed_7
Genes (50): ADH4, APOB, APOL1, CD14, CD44, CIC, CRP, CSF1R, CTRB2, CUZD1, DSG2, ECM1, ENPP2, FAS, FCN2, GP1BA, GPX1, GRHPR, GSTM1, HABP2, HPRT1, IGF1R, IGF2, LAMB2, LBP, LRP1, MBL2, MMP2, MMP9, MST1, NEO1, PIP, PLCB3, PON1, PROC, PROS1, REG1A, REG1B, REG3A, RHOA, RIDA, SAA1, SAA2, SMO, SOD1, TIMP1, UBR5, VCAM1, VNN1, VSIG4

Column: NIHMS2005243-supplement-8.xlsx-Suppl_Table_S5_f-Unnamed_13
Genes (76): AIF1, ANXA3, ANXA6, AOC3, ASAP3, CALD1, CALR, CAPG, CAPZB, CD36, CD59, CLIC4, CLIP1, CRK, DDB1, DEFA1, DMBT1, ERAP1, ERP44, FHL2, GGCT, GNA12, GNA13, GNAI2, GNAI3, GNAS, GNAT2, GRB2, GREM1, GYS2, HDGF, HMGB1, KLK4, KLK5, LASP1, LMNB1, LPP, LTBP1, MECP2, MT-CYB, MT1X, MT2A, MUCL1, MYL9, MYLK, NDRG1, NOC3L, PA2G4, PAWR, PDIA3, PEA15, PLEC, PLIN1, PRDX5, PREX1, PSD3, PTMA, RAP1A, RAP1B, RRAS2, RTN4, SGPP1, SH2B3, SLPI, SND1, SRSF1, TGM2, TLE3, TLR3, TNNI3, TPM1, TPM2, TRAP1, UTS2, VASP, ZYX
